Paper: PMC4768804
Gene lists read by software from the paper's tables and supplementary files (Rummagene). Names were converted to human gene symbols, whatever the organism studied; row order is not kept.

Column: v1.xml-Table_1-Gene; v1.xml-Table_4-Gene
Genes (5): SLC4A10, SLC4A4, SLC4A5, SLC4A7, SLC4A8
